Paper: PMC9376624
Source: Rummagene, which extracts columns of genes from supplementary tables. Genes are given as human symbols even where the study used another organism, and not in the table's order.

Column: Table_2.xls-Sheet1-mutated_gene
Caption: cells, and the results showed that ELAVL1 interacts with 16 m6A regulators (Figure 5E, **Supplementary File 5**)  ELAVL1-immunoprecipitated proteins by mass spectrometry in LNCaP cells  Click here for additional data file
Genes (11): EIF3A RBM22 RBM26 RBM27 WTAP ZC3H13 ZC3H14 ZC3H15 ZC3H18 ZMAT5 ZRSR2

Column: DataSheet_3.xlsx-ELAVL1_Co-IP_in_LNCaP-Ensembl_Gene_ID
Caption: peak were considered ELAVL1 binding sites on the three m6A regulators in LNCaP cells (**Supplementary File 3**)  ELAVL1 binding sites in the m6A peak of m6A regulators in LNCaP cells  Click here for additional data file
Genes (1377): A2M AAAS AAR2 AARS1 ABCA1 ABCD3 ABCE1 ABCF2 ABCF3 ABHD12 ABHD14B ABI1 ACAD9 ACADM ACADSB ACADVL ACOT9 ACSL1 ACSL3 ACTA1 ACTB ACTL6A ACTR2 ADAR ADNP AFDN AFF1 AFF4 AFG2A AFG2B AFG3L2 AGAP3 AGO1 AGO2 AGPS AHCY AHSA1 AIFM1 AIMP1 AK2 AKAP1 AKT1S1 ALB ALDH18A1 ALDH1B1 ALDH3A2 ALDH4A1 AMIGO2 ANAPC1 ANK3 ANKHD1 ANKRD11 ANKRD17 ANKZF1 ANP32A ANP32B ANP32E AP2A1 AP2A2 AP2B1 AP2M1 AP3D1 APCS APOB APOOL AQR ARCN1 ARF3 ARFGAP3 ARG1 ARIH1 ARL6IP4 ARMCX3 ARVCF ASAP2 ASCC1 ASCC2 ASCC3 ASPH ASS1 ATAD2 ATAD3A ATAD3B ATG9B ATP1A1 ATP1B1 ATP2A2 ATP5F1A ATP5F1B ATP5F1C ATP5MF ATPAF2 ATXN2 ATXN2L AURKAIP1 AZGP1 BAG4 BAIAP2 BCLAF1 BIRC6 BLVRB BMP8B BOD1L1 BPIFA3 BRD3 BRI3BP BTAF1 BTBD10 BTN3A1 BUB3 BUD23 BYSL C11orf58 C11orf98 C1QBP C1orf116 C1orf35 C1orf52 C2orf80 C8orf33 CAD CALU CAPN1 CAPRIN1 CAPZA1 CAPZB CARMIL1 CAT CBS CBX3 CBX5 CBX6 CC2D1B CCAR2 CCDC106 CCDC12 CCDC134 CCDC149 CCDC47 CCDC50 CCDC60 CCDC86 CCDC88C CCNK CCNT1 CCNT2 CCT2 CCT3 CCT4 CCT5 CCT6A CCT7 CCT8 CD2BP2 CDC37 CDC42BPA CDC42BPB CDC42BPG CDC42EP4 CDC5L CDC73 CDK1 CDK5 CDK5RAP2 CDKN2AIP CDV3 CELF1 CENPE CEP131 CEP170B CEP290 CFAP97 CFDP1 CFL1 CHAMP1 CHCHD3 CHCHD4 CHD4 CHD8 CHERP CHLSN CHPF2 CHRNA6 CHTOP CIRBP CKAP4 CKAP5 CLASP1 CLN6 CLNS1A CLPB CLPX CLSPN CLTB CLTC CLUH CMAS CNP COG1 COIL COPA COPB1 COPB2 COPE COPG1 COPG2 COPRS COQ8A CP CPEB4 CPNE3 CPSF6 CPSF7 CPT1A CREB3L4 CRNKL1 CSDE1 CSE1L CSNK1A1 CSNK1D CSNK2A1 CSNK2A2 CSRP1 CSTA CSTF1 CTNNA1 CTNNB1 CTNND1 CTPS1 CTPS2 CTSD CWC15 CWF19L1 CWF19L2 CYFIP2 DAP3 DARS1 DAZAP1 DBNL DBR1 DBT DCAF1 DCAF7 DCD DDOST DDX1 DDX17 DDX20 DDX21 DDX23 DDX39A DDX3X DDX41 DDX46 DDX5 DDX6 DEK DHCR24 DHCR7 DHRS7B DHX15 DHX29 DHX30 DHX35 DHX36 DHX9 DLD DLST DMXL2 DNAAF4 DNAJA1 DNAJA2 DNAJC13 DNAJC2 DNAJC21 DNAJC30 DNAJC7 DNAJC9 DNM2 DNMT1 DOCK7 DOP1B DPM1 DRG1 DSC1 DSG1 DSP DST DUS3L DYNC1H1 DZIP1L EARS2 ECI2 ECT2 EDC3 EDC4 EEF1A1 EEF1A2 EEF1G EEF2 EFTUD2 EIF2A EIF2AK2 EIF2B4 EIF2S1 EIF2S2 EIF2S3 EIF3A EIF3B EIF3C EIF3D EIF3E EIF3F EIF3G EIF3H EIF3I EIF3J EIF3L EIF3M EIF4A1 EIF4A3 EIF4B EIF4E EIF4E2 EIF4G1 EIF4G2 EIF4G3 EIF4H EIF5AL1 EIF5B EIF6 ELAVL1 ELOA ELP1 ELP3 EMD ENO1 ENTR1 EPB41L4B EPB41L5 EPM2AIP1 EPRS1 ERAL1 ERBIN ERC1 ERGIC1 ERGIC2 ERH ERLIN2 ERN1 ESRP1 ESRP2 ESS2 ETF1 ETV1 EVI5 EWSR1 EXOC2 EXOC8 EXOG EXOSC1 EXOSC10 EXOSC2 EXOSC6 EXOSC8 FABP5 FADS1 FADS2 FAM120A FAM120C FAM168A FAM194C FAM91A1 FAR1 FARS2 FARSA FARSB FASN FASTKD5 FAU FBXO22 FECH FEM1A FEN1 FHOD1 FIGNL1 FIP1L1 FKBP8 FLG FLG2 FMR1 FNDC3A FOLH1 FOXA1 FOXK1 FOXO3 FRMPD3 FTSJ3 FUBP3 FUS FXR1 FXR2 G3BP1 G3BP2 GANAB GAPDH GARS1 GCDH GCN1 GDF15 GEMIN2 GEMIN4 GEMIN5 GEMIN6 GEMIN8 GFM1 GH2 GIGYF2 GLUD1 GMIP GMPPA GMPPB GNL2 GNL3 GNL3L GOLGA2 GOLGB1 GORASP1 GPAM GPATCH1 GPATCH2 GPBP1 GPD2 GPI GPKOW GPN1 GPX1 GPX4 GRB10 GREB1L GRIP1 GRSF1 GRWD1 GSDMA GSE1 GSK3A GSR GTF2E2 GTF2F1 GTF2F2 GTF2H3 GTF2I GTF3C2 GTF3C5 GTPBP10 GTPBP4 GUF1 GULP1 H1-10 H1-2 H1-4 H1-5 H2AC20 H2BC18 HACD3 HADHA HADHB HAS1 HAX1 HBS1L HCFC1 HDAC1 HDAC2 HDGFL2 HDLBP HELLS HIGD1A HK1 HLTF HMGB2 HMMR HNRNPA0 HNRNPA1 HNRNPA2B1 HNRNPA3 HNRNPAB HNRNPC HNRNPD HNRNPDL HNRNPF HNRNPH2 HNRNPH3 HNRNPK HNRNPM HNRNPU HNRNPUL1 HOOK2 HRNR HSD17B10 HSD17B12 HSD17B4 HSDL1 HSP90AA1 HSP90AB1 HSPA14 HSPA5 HSPA8 HSPA9 HSPB1 HSPD1 HSPE1 HTATSF1 IARS1 IARS2 IDH2 IDH3A IDH3B IFIT1 IFRD2 IGF2BP3 IK ILF2 ILF3 IMMT IMPDH1 IMPDH2 IPO7 IQGAP1 IQGAP2 ITGAE JUP KARS1 KBTBD2 KBTBD6 KCNA10 KCNN2 KCTD20 KHDRBS1 KHSRP KIAA1217 KIF11 KIF2A KIF2B KIF2C KIF3A KIF3B KIF4A KIN KLK3 KPLCE KPNA2 KPNA3 KPNA6 KPRP KRI1 KRT1 KRT10 KRT14 KRT16 KRT18 KRT2 KRT5 KRT6A KRT6B KRT77 KRT78 KRT79 KRT8 KRT82 KRT9 KTN1 L2HGDH LACTB LAMB2 LAMTOR4 LANCL2 LARP1 LARP4 LARP4B LARS1 LATS1 LBR LCK LEMD2 LETM1 LETMD1 LGALS8 LIG3 LIMCH1 LIMD1 LMAN1 LONP1 LONP2 LPCAT1 LPP LRBA LRCH3 LRPPRC LRRC47 LRRC59 LRRFIP1 LRSAM1 LRTM3 LSG1 LSM12 LSM14B LSM4 LSM8 LTF LTV1 LUC7L2 LUC7L3 LYPLAL1 MACF1 MACO1 MAGED2 MAGT1 MAN1B1 MANBA MAOA MAP1B MAP2K2 MAP2K3 MAP4 MAP4K4 MAP7 MAP7D1 MARK1 MARK2 MARS1 MAT2A MATR3 MBD4 MCM2 MCM3 MCM4 MCM5 MCM6 MCM7 MCMBP ME2 MEMO1 MEPCE METAP2 METTL13 METTL14 METTL3 MFAP1 MFN2 MGAT2 MICOS13 MICU1 MKRN2 MLEC MLF1 MLF2 MLLT1 MMS19 MOGS MORC2 MORF4L2 MOV10 MPLKIP MPRIP MRE11 MRM3 MRPL1 MRPL14 MRPL16 MRPL3 MRPL38 MRPL39 MRPL4 MRPS11 MRPS15 MRPS17 MRPS2 MRPS22 MRPS25 MRPS26 MRPS34 MRPS35 MRPS9 MRTO4 MSTO1 MTA2 MTARC1 MTARC2 MTCL2 MTDH MTG2 MTHFD1L MTPAP MTREX MYBBP1A MYEF2 MYO15A MYO1C MYO1D MYO1E MYO1G MYO5A MYO6 MYO9B NACA NACC1 NAMPT NAP1L1 NARS1 NAT10 NBN NCAPG NCAPH NCBP1 NCBP3 NCCRP1 NCLN NCOA5 NCOR1 NDUFA10 NDUFA12 NDUFA9 NDUFS2 NDUFV1 NDUFV2 NEBL NECAP1 NEDD1 NEK2 NEK7 NEMF NF1 NFIA NFIC NFIX NFXL1 NFYA NHSL3 NIPSNAP2 NLRX1 NME1 NME7 NMNAT1 NOA1 NOB1 NOLC1 NONO NOP14 NOP16 NOP56 NOP58 NOSIP NPM1 NPM3 NSRP1 NSUN2 NSUN4 NSUN5 NT5DC2 NTPCR NUCLEOLIN NUDT21 NUFIP2 NUMB NUP153 NUP155 NUP93 NVL NXF1 OCRL OLA1 OPA1 OR2A4 ORC2 OSBPL8 OTUD6B OXA1L OXSR1 PABPC1 PABPC4 PAF1 PARK7 PARP1 PARS2 PC PCBP1 PCBP2 PCMT1 PCNA PDCD4 PDCL PDHA1 PDHB PDIA5 PDIA6 PDK1 PDS5A PDS5B PECR PEG3 PELO PFKL PFKM PFKP PGAM5 PHAX PHF5A PHF6 PHF8 PHGDH PHLDB1 PHTF1 PI4KA PIDD1 PIK3CB PIK3R1 PIK3R2 PIP4K2C PISD PKM PKP1 PKP3 PKP4 PLCB4 PLEKHA6 PLRG1 PMPCB PNISR PNO1 PNPLA2 PODN POLD1 POLDIP2 POLDIP3 POLR1G POLR2B POLR2K POLR3B POLR3G POLRMT POP1 PPFIA1 PPFIA2 PPFIBP2 PPIA PPIB PPIE PPIH PPIL1 PPIL4 PPM1G PPP1CB PPP1R12A PPP1R12C PPP2R1A PPP2R2A PPP6C PQBP1 PRCC PRDX1 PRDX2 PRDX3 PRDX4 PREB PRKAR2A PRKCI PRKD1 PRKDC PRKRA PRMT5 PRP4K PRPF19 PRPF3 PRPF38A PRPF4 PRPF40A PRPF6 PRPS1L1 PRR15L PRRC2B PRRC2C PRSS3 PSIP1 PSMC2 PSMC3 PSMD2 PSMD3 PSMD4 PSPC1 PTBP1 PTCD3 PTDSS1 PTGER4 PTGES3 PTK2 PUM1 PURA PURB PUSL1 PYCR1 PYCR2 PYM1 QARS1 RAB11FIP1 RAB13 RAB18 RAB3GAP2 RABEP1 RABL3 RACGAP1 RACK1 RAD50 RAI14 RALGAPB RALY RAN RANBP2 RARS1 RASEF RBBP4 RBBP6 RBBP7 RBM10 RBM14 RBM17 RBM22 RBM25 RBM27 RBM3 RBM33 RBM39 RBM4 RBM42 RBM47 RBM5 RBM6 RBM8A RBMX RCN1 RCN2 RCN3 RDH11 RDX RECQL REEP4 RETREG3 RFC1 RFC2 RFC3 RFC4 RFC5 RFESD RHOT2 RHOV RIOK2 RIOK3 RIOX2 RNF111 RNF113A RNF168 RNF2 RNF213 RNMT RNPS1 RO60 ROCK1 ROCK2 RPA1 RPAP3 RPF2 RPL10 RPL10A RPL11 RPL12 RPL13 RPL13A RPL14 RPL15 RPL17 RPL18 RPL18A RPL19 RPL21 RPL22L1 RPL23 RPL23A RPL24 RPL26 RPL26L1 RPL27 RPL27A RPL28 RPL29 RPL3 RPL30 RPL31 RPL32 RPL34 RPL35 RPL35A RPL36 RPL36AL RPL37 RPL37A RPL38 RPL39 RPL4 RPL5 RPL6 RPL7 RPL8 RPL9 RPLP0 RPLP1 RPLP2 RPN1 RPN2 RPS10 RPS11 RPS12 RPS13 RPS14 RPS15 RPS15A RPS16 RPS19 RPS2 RPS20 RPS21 RPS23 RPS24 RPS26 RPS27 RPS27A RPS27L RPS28 RPS29 RPS3 RPS3A RPS4X RPS4Y1 RPS5 RPS6 RPS6KA6 RPS7 RPS8 RPSA RPUSD3 RRM1 RRP1 RRP12 RRP15 RRS1 RSRC2 RTCA RTCB RUVBL2 S100A7 SACK1D SACM1L SACS SAMHD1 SAMM50 SAP18 SAP30BP SARS1 SART1 SART3 SBSN SCAF8 SCAMP4 SCCPDH SCD SCO2 SCRIB SCYL1 SDF2L1 SDF4 SDHA SDHB SEC13 SEC61A1 SEC61B SEC63 SECISBP2L SEH1L SEL1L3 SEMA4F SEPTIN2 SEPTIN9 SERBP1 SET SF1 SF3A1 SF3A2 SF3A3 SF3B1 SF3B2 SF3B3 SF3B4 SFPQ SFXN1 SFXN2 SFXN3 SFXN4 SGPL1 SHMT2 SHROOM3 SKIC3 SKIC8 SLAIN2 SLC25A1 SLC25A10 SLC25A11 SLC25A12 SLC25A13 SLC25A16 SLC25A18 SLC25A3 SLC25A4 SLC25A5 SLC25A6 SLC26A5 SLC27A4 SLC35B2 SLC35E1 SLC3A2 SLC4A1AP SLC7A4 SLITRK6 SLU7 SLX9 SMAP2 SMARCAD1 SMARCAL1 SMARCC1 SMARCC2 SMARCD2 SMC2 SMC4 SMCHD1 SMU1 SMYD3 SNAP29 SND1 SNRNP200 SNRNP27 SNRNP40 SNRPA SNRPA1 SNRPB SNRPB2 SNRPD1 SNRPD2 SNRPD3 SNRPE SNRPF SNTB2 SNU13 SNW1 SNX18 SNX27 SNX9 SON SORBS2 SPAG5 SPATS2 SPTBN2 SQOR SQSTM1 SRBD1 SRP14 SRP68 SRP9 SRPK1 SRPK2 SRPRB SRRM1 SRRM2 SRRT SRSF1 SRSF10 SRSF11 SRSF2 SRSF3 SRSF4 SRSF5 SRSF6 SRSF7 SRSF9 SSB SSR4 SSRP1 SSX2IP ST7L STARD9 STAT3 STAU1 STEAP1B STEAP2 STK25 STK39 STRAP STRBP STT3A STT3B SUB1 SUCLA2 SUCLG1 SUGP2 SUN2 SUPT16H SUPT5H SUPT6H SYNCRIP SYPL1 SYTL4 TAMM41 TANC1 TAOK1 TARDBP TARS2 TASOR TASP1 TATDN2 TBC1D30 TBC1D5 TBCD TBL1X TBL1XR1 TBL2 TBX20 TCF25 TCP1 TDRKH TECR TERF2IP TFAM TFB1M TFB2M TFIP11 TGM3 THOC1 THOC3 THRAP3 THYN1 TIAL1 TIMM17A TIMM21 TIMM44 TIMM50 TIMMDC1 TJP2 TKT TM7SF2 TMA16 TMED10 TMEM131 TMEM165 TMF1 TMPO TMT1A TNNT1 TNPO1 TOP1 TOP3B TOR1AIP1 TOX4 TPP1 TRA2A TRA2B TRAP1 TRIM21 TRIM25 TRIM28 TRIM36 TRIOBP TRIP4 TSR1 TSSC4 TTC27 TTN TUBA1C TUBA4A TUBB2A TUBB4A TUBB4B TUBG1 TUBGCP2 TUBGCP3 TUBGCP6 TUFM TUT7 TWF1 TXLNA TXN TXNDC9 U2AF2 U2SURP UACA UBA1 UBAC2 UBAP2 UBAP2L UBE2R2 UBE3C UBTF UBXN1 UCK2 UFL1 UGDH UPF1 UPF2 UQCRC1 UQCRC2 USP10 USP30 USP39 USP43 USP54 USP7 UTRN VAMP7 VAPA VCP VDAC2 VDAC3 VPS16 VPS4A VRK2 VWA8 WARS1 WBP11 WDR11 WDR3 WDR5 WDR55 WDR6 WDR7 WDR77 WDR83 WTAP XAB2 XPO1 XPO7 XPOT XRCC5 XRCC6 XRN1 XRN2 YBX1 YBX3 YIPF5 YME1L1 YTHDC2 YTHDF1 YTHDF2 YTHDF3 YWHAZ YY1 ZBTB25 ZC2HC1A ZC3H11A ZC3H14 ZC3H15 ZC3H4 ZC3HAV1 ZFR ZGPAT ZKSCAN1 ZNF207 ZNF24 ZNF346 ZNF428 ZNF622 ZNF76 ZRANB2

Column: DataSheet_3.xlsx-ELAVL1_Co-IP_in_LNCaP-Gene_Symbol
Genes (1460): A2M AAAS AAR2 AARS1 ABCA1 ABCD3 ABCE1 ABCF1 ABCF2 ABCF3 ABHD12 ABHD14B ABHD16A ABI1 ACACA ACAD9 ACADM ACADSB ACADVL ACOT9 ACSL1 ACSL3 ACTA1 ACTB ACTL6A ACTR2 ADAR ADNP AFDN AFF1 AFF4 AFG2A AFG2B AFG3L2 AGAP3 AGK AGO1 AGO2 AGPS AHCY AHSA1 AIFM1 AIMP1 AK2 AKAP1 AKT1S1 ALB ALDH18A1 ALDH1B1 ALDH3A2 ALDH4A1 ALYREF AMIGO2 ANAPC1 ANK3 ANKHD1 ANKRD11 ANKRD17 ANKZF1 ANP32A ANP32B ANP32E AP2A1 AP2A2 AP2B1 AP2M1 AP3D1 APCS APOB APOOL AQR ARCN1 ARF3 ARFGAP3 ARG1 ARIH1 ARL6IP4 ARMCX3 ARVCF ASAP2 ASCC1 ASCC2 ASCC3 ASPH ASS1 ATAD2 ATAD3A ATAD3B ATG9B ATP1A1 ATP1B1 ATP2A2 ATP5F1A ATP5F1B ATP5F1C ATP5MF ATPAF2 ATXN2 ATXN2L AURKAIP1 AZGP1 BAG4 BAIAP2 BCLAF1 BDH1 BIRC6 BLVRB BMP8B BOD1L1 BPIFA3 BRD3 BRI3BP BTAF1 BTBD10 BTN3A1 BUB3 BUD23 BYSL C11orf98 C1QBP C1orf116 C1orf35 C1orf52 C2orf80 C8orf33 CAD CALU CAPN1 CAPRIN1 CAPZA1 CAPZB CARMIL1 CAT CBS CBX3 CBX5 CBX6 CC2D1B CCAR2 CCDC106 CCDC12 CCDC134 CCDC149 CCDC47 CCDC50 CCDC60 CCDC86 CCDC88C CCNK CCNT1 CCNT2 CCT2 CCT3 CCT4 CCT5 CCT6A CCT7 CCT8 CD2BP2 CDC37 CDC42BPA CDC42BPB CDC42BPG CDC42EP4 CDC5L CDC73 CDK1 CDK5 CDK5RAP2 CDKN2AIP CDSN CDV3 CELF1 CENPE CEP131 CEP170 CEP170B CEP290 CFAP97 CFDP1 CFL1 CHAMP1 CHCHD3 CHCHD4 CHD4 CHD8 CHERP CHLSN CHPF2 CHRNA6 CHTOP CIRBP CKAP4 CKAP5 CLASP1 CLN6 CLNS1A CLPB CLPX CLSPN CLTB CLTC CLUH CMAS CNP COG1 COIL COPA COPB1 COPB2 COPE COPG1 COPG2 COPRS COQ8A CP CPEB4 CPNE3 CPSF6 CPSF7 CPT1A CREB3L4 CRNKL1 CSDE1 CSE1L CSNK1A1 CSNK1D CSNK2A1 CSNK2A2 CSNK2B CSRP1 CSTA CSTF1 CTNNA1 CTNNB1 CTNND1 CTPS1 CTPS2 CTSD CTTN CWC15 CWC25 CWF19L1 CWF19L2 CYFIP2 DAP3 DARS1 DAZAP1 DBNL DBR1 DBT DCAF1 DCAF7 DCD DDOST DDX1 DDX17 DDX20 DDX21 DDX23 DDX24 DDX39A DDX3X DDX41 DDX46 DDX5 DDX6 DECR2 DEK DHCR24 DHCR7 DHRS7B DHX15 DHX16 DHX29 DHX30 DHX35 DHX36 DHX9 DLD DLST DMXL2 DNAAF4 DNAJA1 DNAJA2 DNAJA3 DNAJC13 DNAJC2 DNAJC21 DNAJC30 DNAJC7 DNAJC9 DNM2 DNMT1 DOCK7 DOP1B DPM1 DRG1 DSC1 DSG1 DSP DST DUS3L DYNC1H1 DZIP1L EARS2 ECH1 ECI2 ECT2 EDC3 EDC4 EEF1A1 EEF1A2 EEF1B2 EEF1D EEF1G EEF2 EFTUD2 EIF2A EIF2AK2 EIF2B4 EIF2S1 EIF2S2 EIF2S3 EIF3A EIF3B EIF3C EIF3D EIF3E EIF3F EIF3G EIF3H EIF3I EIF3J EIF3K EIF3L EIF3M EIF4A1 EIF4A3 EIF4B EIF4E EIF4E2 EIF4G1 EIF4G2 EIF4G3 EIF4H EIF5AL1 EIF5B EIF6 ELAVL1 ELOA ELP1 ELP3 EMD ENO1 ENTR1 EPB41L4B EPB41L5 EPM2AIP1 EPRS1 ERAL1 ERBIN ERC1 ERGIC1 ERGIC2 ERH ERLIN2 ERN1 ESRP1 ESRP2 ESS2 ETF1 ETV1 EVI5 EWSR1 EXOC2 EXOC8 EXOG EXOSC1 EXOSC10 EXOSC2 EXOSC6 EXOSC8 FABP5 FADS1 FADS2 FAM120A FAM120C FAM168A FAM194C FAM91A1 FAR1 FARS2 FARSA FARSB FASN FASTKD5 FAU FBL FBXO22 FECH FEM1A FEN1 FHOD1 FIGNL1 FIP1L1 FKBP8 FLG FLG2 FLII FMR1 FNBP4 FNDC3A FOLH1 FOXA1 FOXK1 FOXO3 FRG1 FRMPD3 FTSJ3 FUBP3 FUS FXR1 FXR2 G3BP1 G3BP2 GANAB GAPDH GARS1 GCDH GCN1 GDF15 GEMIN2 GEMIN4 GEMIN5 GEMIN6 GEMIN8 GFM1 GH2 GIGYF2 GLUD1 GMIP GMPPA GMPPB GNL2 GNL3 GNL3L GOLGA2 GOLGB1 GORASP1 GPAM GPATCH1 GPATCH2 GPBP1 GPD2 GPI GPKOW GPN1 GPX1 GPX4 GRB10 GREB1L GRIP1 GRSF1 GRWD1 GSDMA GSE1 GSK3A GSR GTF2E2 GTF2F1 GTF2F2 GTF2H3 GTF2H4 GTF2I GTF3C2 GTF3C5 GTPBP10 GTPBP4 GUF1 GULP1 H1-10 H1-2 H1-4 H1-5 H2AC20 H2BC18 HACD3 HADHA HADHB HAS1 HAX1 HBS1L HCFC1 HDAC1 HDAC2 HDGFL2 HDLBP HELLS HIGD1A HK1 HLTF HMGB2 HMMR HNRNPA0 HNRNPA1 HNRNPA2B1 HNRNPA3 HNRNPAB HNRNPC HNRNPD HNRNPDL HNRNPF HNRNPH1 HNRNPH2 HNRNPH3 HNRNPK HNRNPL HNRNPM HNRNPR HNRNPU HNRNPUL1 HOOK2 HRNR HSD17B10 HSD17B12 HSD17B4 HSDL1 HSP90AA1 HSP90AB1 HSPA14 HSPA1B HSPA5 HSPA8 HSPA9 HSPB1 HSPD1 HSPE1 HTATSF1 HYOU1 IARS1 IARS2 IDH2 IDH3A IDH3B IFIT1 IFRD2 IGF2BP3 IK ILF2 ILF3 IMMT IMPDH1 IMPDH2 IPO4 IPO7 IQGAP1 IQGAP2 IQSEC3 ITGAE JUP KARS1 KBTBD2 KBTBD6 KCNA10 KCNN2 KCTD20 KHDRBS1 KHSRP KIAA1217 KIF11 KIF2A KIF2B KIF2C KIF3A KIF3B KIF4A KIN KLK3 KPLCE KPNA2 KPNA3 KPNA6 KPRP KRI1 KRT1 KRT10 KRT14 KRT16 KRT18 KRT2 KRT5 KRT6A KRT6B KRT77 KRT78 KRT79 KRT8 KRT82 KRT9 KTN1 L2HGDH LACTB LAMB2 LAMTOR4 LANCL2 LARP1 LARP4 LARP4B LARS1 LATS1 LBR LCK LEMD2 LENG9 LETM1 LETMD1 LGALS8 LIG3 LIMCH1 LIMD1 LMAN1 LONP1 LONP2 LPCAT1 LPP LRBA LRCH3 LRPPRC LRRC47 LRRC59 LRRFIP1 LRSAM1 LRTM3 LSG1 LSM12 LSM14A LSM14B LSM4 LSM8 LTF LTV1 LUC7L2 LUC7L3 LYPLAL1 MACF1 MACO1 MAGED2 MAGT1 MAN1B1 MANBA MAOA MAP1B MAP2K2 MAP2K3 MAP4 MAP4K4 MAP7 MAP7D1 MARK1 MARK2 MARS1 MAT2A MATR3 MBD4 MCM2 MCM3 MCM4 MCM5 MCM6 MCM7 MCMBP ME2 MEMO1 MEPCE METAP2 METTL13 METTL14 METTL3 MFAP1 MFN2 MGAT2 MICOS13 MICU1 MKRN2 MLEC MLF1 MLF2 MLLT1 MMS19 MOGS MORC2 MORF4L2 MOV10 MPLKIP MPRIP MRE11 MRM3 MRPL1 MRPL14 MRPL16 MRPL3 MRPL38 MRPL39 MRPL4 MRPL45 MRPS11 MRPS12 MRPS15 MRPS17 MRPS18B MRPS2 MRPS22 MRPS25 MRPS26 MRPS34 MRPS35 MRPS9 MRTO4 MSTO1 MT-ATP6 MT-CO2 MTA2 MTARC1 MTARC2 MTCH2 MTCL2 MTDH MTG2 MTHFD1L MTPAP MTREX MYBBP1A MYEF2 MYO15A MYO1C MYO1D MYO1E MYO1G MYO5A MYO6 MYO9B NACA NACC1 NAMPT NAP1L1 NAP1L4 NARS1 NAT10 NBN NCAPG NCAPH NCBP1 NCBP3 NCCRP1 NCLN NCOA5 NCOR1 NDUFA10 NDUFA12 NDUFA9 NDUFS1 NDUFS2 NDUFS3 NDUFV1 NDUFV2 NEBL NECAP1 NEDD1 NEK2 NEK7 NELFE NEMF NF1 NFIA NFIC NFIX NFXL1 NFYA NHSL3 NIPSNAP2 NLRX1 NME1 NME7 NMNAT1 NOA1 NOB1 NOLC1 NONO NOP14 NOP16 NOP56 NOP58 NOSIP NPM1 NPM3 NSF NSRP1 NSUN2 NSUN4 NSUN5 NT5DC2 NTPCR NUCLEOLIN NUDT21 NUFIP2 NUMB NUP153 NUP155 NUP93 NVL NXF1 OCRL OLA1 OPA1 OR2A4 ORC2 OSBPL8 OTUD6B OXA1L OXSR1 PABPC1 PABPC4 PAF1 PAK1IP1 PANK4 PARK7 PARN PARP1 PARS2 PC PCBP1 PCBP2 PCK2 PCMT1 PCNA PDCD4 PDCL PDHA1 PDHB PDIA5 PDIA6 PDK1 PDS5A PDS5B PECR PEG3 PELO PFKL PFKM PFKP PGAM5 PHAX PHF5A PHF6 PHF8 PHGDH PHLDB1 PHTF1 PI4KA PIDD1 PIK3CB PIK3R1 PIK3R2 PIP4K2C PISD PKM PKP1 PKP3 PKP4 PLCB4 PLEKHA6 PLRG1 PMPCB PNISR PNO1 PNPLA2 PODN POLD1 POLDIP2 POLDIP3 POLR1G POLR2B POLR2K POLR3B POLR3E POLR3G POLRMT POP1 PPFIA1 PPFIA2 PPFIBP2 PPIA PPIB PPIE PPIH PPIL1 PPIL4 PPM1G PPP1CB PPP1R10 PPP1R12A PPP1R12C PPP2R1A PPP2R2A PPP6C PQBP1 PRCC PRDX1 PRDX2 PRDX3 PRDX4 PREB PRKACA PRKAR2A PRKCI PRKD1 PRKDC PRKRA PRMT5 PRP4K PRPF19 PRPF3 PRPF31 PRPF38A PRPF4 PRPF40A PRPF6 PRPF8 PRPS1L1 PRR15L PRRC2A PRRC2B PRRC2C PRSS1 PRSS3 PSIP1 PSMC2 PSMC3 PSMD2 PSMD3 PSMD4 PSPC1 PTBP1 PTCD3 PTDSS1 PTGER4 PTGES3 PTK2 PTPMT1 PUF60 PUM1 PURA PURB PUSL1 PYCR1 PYCR2 PYM1 QARS1 RAB11FIP1 RAB13 RAB18 RAB3GAP2 RABEP1 RABL3 RACGAP1 RACK1 RAD50 RAI14 RALGAPB RALY RAN RANBP2 RARS1 RASEF RBBP4 RBBP6 RBBP7 RBM10 RBM14 RBM17 RBM22 RBM25 RBM27 RBM3 RBM33 RBM39 RBM4 RBM42 RBM47 RBM5 RBM6 RBM8A RBMX RCC2 RCN1 RCN2 RCN3 RDH11 RDX RECQL REEP4 RETREG3 RFC1 RFC2 RFC3 RFC4 RFC5 RFESD RHOT2 RHOV RIOK2 RIOK3 RIOX2 RNF111 RNF113A RNF168 RNF2 RNF213 RNH1 RNMT RNPS1 RO60 ROCK1 ROCK2 RPA1 RPAP3 RPF2 RPL10 RPL10A RPL11 RPL12 RPL13 RPL13A RPL14 RPL15 RPL17 RPL18 RPL18A RPL19 RPL21 RPL22L1 RPL23 RPL23A RPL24 RPL26 RPL26L1 RPL27 RPL27A RPL28 RPL29 RPL3 RPL30 RPL31 RPL32 RPL34 RPL35 RPL35A RPL36 RPL36AL RPL37 RPL37A RPL38 RPL39 RPL4 RPL5 RPL6 RPL7 RPL7A RPL8 RPLP0 RPLP1 RPLP2 RPN1 RPN2 RPS10 RPS11 RPS12 RPS13 RPS14 RPS15 RPS15A RPS16 RPS17 RPS18 RPS19 RPS2 RPS20 RPS21 RPS23 RPS24 RPS25 RPS26 RPS27 RPS27A RPS27L RPS28 RPS29 RPS3 RPS3A RPS4X RPS4Y1 RPS5 RPS6 RPS6KA6 RPS7 RPS8 RPS9 RPSA RPUSD3 RRM1 RRP1 RRP12 RRP15 RRS1 RSRC2 RTCA RTCB RUVBL1 RUVBL2 S100A7 SACK1D SACM1L SACS SAMHD1 SAMM50 SAP18 SAP30BP SARS1 SARS2 SART1 SART3 SBSN SCAF8 SCAMP3 SCAMP4 SCCPDH SCD SCO2 SCRIB SCYL1 SDF2L1 SDF4 SDHA SDHB SEC13 SEC61A1 SEC61B SEC63 SECISBP2L SEH1L SEL1L3 SEMA4F SEPTIN2 SEPTIN9 SERBP1 SET SF1 SF3A1 SF3A2 SF3A3 SF3B1 SF3B2 SF3B3 SF3B4 SFPQ SFXN1 SFXN2 SFXN3 SFXN4 SGPL1 SHMT1 SHMT2 SHROOM3 SKIC3 SKIC8 SLAIN2 SLC16A1 SLC25A1 SLC25A10 SLC25A11 SLC25A12 SLC25A13 SLC25A16 SLC25A18 SLC25A3 SLC25A4 SLC25A5 SLC25A6 SLC26A5 SLC27A4 SLC35B2 SLC35E1 SLC3A2 SLC4A1AP SLC7A4 SLITRK6 SLU7 SLX9 SMAP2 SMARCAD1 SMARCAL1 SMARCC1 SMARCC2 SMARCD2 SMC2 SMC4 SMCHD1 SMU1 SMYD3 SNAP29 SND1 SNRNP200 SNRNP27 SNRNP40 SNRPA SNRPA1 SNRPB SNRPB2 SNRPD1 SNRPD2 SNRPD3 SNRPE SNRPF SNTB2 SNU13 SNW1 SNX18 SNX27 SNX9 SON SORBS2 SPAG5 SPATS2 SPTBN2 SQOR SQSTM1 SRBD1 SRP14 SRP68 SRP9 SRPK1 SRPK2 SRPRB SRRM1 SRRM2 SRRT SRSF1 SRSF10 SRSF11 SRSF2 SRSF3 SRSF4 SRSF5 SRSF6 SRSF7 SRSF9 SSB SSBP1 SSR4 SSRP1 SSX2IP ST7L STARD9 STAT3 STAU1 STAU2 STEAP1B STEAP2 STK25 STK39 STRAP STRBP STT3A STT3B SUB1 SUCLA2 SUCLG1 SUGP2 SUN2 SUPT16H SUPT5H SUPT6H SURF4 SYNCRIP SYPL1 SYTL4 TAF15 TAMM41 TANC1 TAOK1 TARDBP TARS2 TASOR TASP1 TATDN2 TBC1D30 TBC1D5 TBCD TBL1X TBL1XR1 TBL2 TBX20 TC2N TCF25 TCP1 TDRKH TECR TERF2IP TFAM TFB1M TFB2M TFIP11 TGM1 TGM3 THOC1 THOC3 THRAP3 THYN1 TIAL1 TIGD5 TIMM17A TIMM21 TIMM44 TIMM50 TIMMDC1 TJP1 TJP2 TKT TM7SF2 TMA16 TMED10 TMEM131 TMEM165 TMF1 TMPO TMT1A TNNT1 TNPO1 TNRC6A TOP1 TOP3B TOR1AIP1 TOX4 TPP1 TRA2A TRA2B TRAP1 TRIM21 TRIM25 TRIM26 TRIM27 TRIM28 TRIM31 TRIM36 TRIOBP TRIP4 TSR1 TSSC4 TTC27 TTN TUBA1C TUBA4A TUBB TUBB2A TUBB4A TUBB4B TUBG1 TUBGCP2 TUBGCP3 TUBGCP6 TUFM TUT7 TWF1 TXLNA TXN TXNDC9 U2AF2 U2SURP UACA UBA1 UBAC2 UBAP2 UBAP2L UBE2R2 UBE3C UBTF UBXN1 UCK2 UFL1 UGDH UPF1 UPF2 UQCRC1 UQCRC2 USP10 USP30 USP39 USP43 USP54 USP7 UTRN VAMP7 VAPA VARS1 VCP VDAC2 VDAC3 VPS16 VPS4A VRK2 VWA8 WARS1 WBP11 WDR11 WDR3 WDR5 WDR55 WDR6 WDR7 WDR77 WDR83 WTAP XAB2 XPO1 XPO7 XPOT XRCC5 XRCC6 XRN1 XRN2 YBX1 YBX3 YIPF5 YME1L1 YTHDC2 YTHDF1 YTHDF2 YTHDF3 YWHAZ YY1 ZBTB25 ZC2HC1A ZC3H11A ZC3H14 ZC3H15 ZC3H4 ZC3HAV1 ZFR ZGPAT ZKSCAN1 ZNF207 ZNF24 ZNF346 ZNF428 ZNF598 ZNF622 ZNF76 ZNHIT3 ZRANB2
